Gene lists read by software from the paper's tables and supplementary files (Rummagene). Names were converted to human gene symbols, whatever the organism studied; row order is not kept.

Genes (171): ACTB ACTC1 ALB ANKHD1 ANKRD30A ATP5F1A BRIX1 CAD CAND1 CCDC177 CEP162 CHRAC1 CLPX CPS1 DCD DDX17 DDX21 DDX3X DDX5 DHX15 DHX9 DIRAS2 DLST DMAP1 EEF1A1 EEF2 ENPEP ERH ERICH3 ETFA EWSR1 EXOSC10 FBL FDXR GAPDH GCN1 H1-2 H1-4 H2AC12 H2AC21 H2AX H2AZ1 H2BC11 H2BC12 H3-5 H4C1 HAVCR2 HBA1 HBB HMGB1 HNRNPA0 HNRNPA1 HNRNPA2B1 HNRNPA3 HNRNPC HNRNPF HNRNPH1 HNRNPK HNRNPM HNRNPU HRNR HSPA5 HSPA8 HSPA9 INPP1 KBTBD3 KLK11 KRT1 KRT10 KRT16 KRT17 KRT18 KRT19 KRT2 KRT5 KRT6A KRT8 KRT9 LMNA LMNB1 LURAP1 MACROH2A1 MAPKAPK2 MATR3 MCM5 MKI67 MYH9 NDUFAF3 NONO NOP2 NOP56 NOP58 NPM1 NUCLEOLIN PARP1 PAX8 PCDHAC2 PES1 PEX26 PRDX2 PSMB8 PSPC1 PTBP1 RAN RBM14 RBMX RPL10A RPL11 RPL13 RPL13A RPL14 RPL15 RPL17 RPL18 RPL21 RPL24 RPL26 RPL27 RPL27A RPL28 RPL29 RPL3 RPL31 RPL32 RPL36 RPL37A RPL4 RPL6 RPL7 RPL7A RPL8 RPS11 RPS13 RPS14 RPS15A RPS16 RPS18 RPS2 RPS23 RPS24 RPS26 RPS3 RPS3A RPS4X RPS7 RPS8 RPS9 RRBP1 RSL1D1 SARS2 SFPQ SLC25A5 SLC4A4 SNRPB SNRPD3 SRSF1 SRSF3 SRSF7 SYT9 TBC1D23 TMPO TNIP2 TOP1 TRIM28 TUBA1C TUBB4B U2AF1L4 U2AF2 UBC XRCC6 ZSWIM6
Column: 41420_2022_1072_MOESM2_ESM.docx-1-Gene_names
Caption: examined PAX8 expression in 22 different types of cancer using TNMPLOT online software (https://tnmplot.com/analysis/) [**1**]  SUPPLEMENTAL MATERIAL

Genes (100): ACTB ALB ANKHD1 ASS1 ATP5F1A BFSP1 CABLES1 CAD CCDC177 CHRAC1 CLPX COX5A CPS1 DCD DDX39A DIRAS2 DLST DNHD1 EEF1A1 ENO1 ENPEP ETFA FBXL13 FDXR FLG GAPDH GHRH H1-2 H1-4 H2AC12 H2BC12 H3C1 H4C1 HAVCR2 HNRNPA1L2 HNRNPCL2 HNRNPU HRNR HSPA5 HSPA8 HSPA9 IFT81 INPP1 KBTBD3 KRT1 KRT10 KRT14 KRT18 KRT19 KRT2 KRT5 KRT6A KRT8 KRT9 LAMC1 LEKR1 LMNB1 MISP MTMR11 MYH9 NPM1 NUCLEOLIN PC PCDHAC2 PEX26 PNPT1 PRDX2 PRIM2 RPL11 RPL13 RPL18 RPL24 RPL26 RPL27 RPL27A RPL28 RPL29 RPL31 RPL35 RPL4 RPL6 RPL7 RPL7A RPL8 RPS13 RPS14 RPS16 RPS2 RPS23 RPS8 RPS9 RRBP1 SHROOM1 SLC4A4 SMAD7 SNTA1 TBC1D23 TNIP2 TUBB VAPB
Column: 41420_2022_1072_MOESM2_ESM.docx-2-Gene_names
Caption: examined PAX8 expression in 22 different types of cancer using TNMPLOT online software (https://tnmplot.com/analysis/) [**1**]  SUPPLEMENTAL MATERIAL

Paper: PMC9174161
